Paper: PMC9353013
Source: Rummagene, which extracts columns of genes from supplementary tables. Genes are given as human symbols even where the study used another organism, and not in the table's order.

Column: Table_2.xlsx-Sheet1-Gene_Symbol
Caption: proteins (relative protein abundances <0.67) ( Figure 3E ). Full details are shown in **Supplementary Table 2**  Click here for additional data file
Genes (37): ZNF648, HSPB1, GP1BB, PFN1, PRSS1, GSTO1, A2M, LDHA, PPIA, TAGLN2, MFAP4, ADIPOQ, ANXA3, SFTPD, GNAI2, SNAP23, SAA1, S100A8, PZP, GGT1, S100A9, LGALS7, GNB1, COL5A1, S100A7, COL1A2, MBL2, APOA5, MME, SLC2A3, MVP, GLIPR2, CALML5, RAP1B, NUCB1, FLNA, SFN

Column: Table_1.xlsx-Sheet1-Gene_Symbol
Caption: hematological diseases. The clinical information of CRC patients and healthy controls are shown in **Supplementary Table 1**  Click here for additional data file
Genes (35): MME, S100A9, A2M, COL5A1, SAA1, MBL2, GNB1, SLC2A3, APOA5, PZP, MVP, SFTPD, RAP1B, NUCB1, S100A7, ANXA3, HSPB1, MFAP4, ZNF648, COL1A2, S100A8, GGT1, TAGLN2, FLNA, PPIA, LDHA, ADIPOQ, PRSS1, SFN, CALML5, GSTO1, PFN1, SNAP23, GNAI2, GLIPR2
